Source: Rummagene, which extracts columns of genes from supplementary tables. Genes are given as human symbols even where the study used another organism, and not in the table's order.

Genes (23): HSPA8 RPSA ATP5F1B YWHAZ EEF1B2 EIF4A1 HSPD1 HSP90AA1 CLIC2 PRDX1 RACK1 PSME3 UGDH EEF1A1 UBA1 CCT2 YWHAE HSPA4 EEF1G ATP5F1A CHD3 SLC25A5 VCP
Column: kaup-13-09-1339004.nxml--UniProt_human_gene_name
Caption: interacting proteins was identified that met the selection threshold detailed in Materials and methods (**Table 1**)  Candidate Dcp-1 interactors and substrates identified by mass spectrometry. Symbols, CG numbers and molecular functions are from FlyBaseYWHAZEEF1A1HSPA8HSP90AA1PRDX1YWHAEATP5A1CCT2CLIC2EEF1B2RACK1ANT2UGDHVCPUBA1ATP5BEEF1GEIF4A1HSPA4HSPD1HSPA1A/1B/1LCHD3PSME3RPSA

Paper: PMC5612217
